Source: Rummagene, which extracts columns of genes from supplementary tables. Genes are given as human symbols even where the study used another organism, and not in the table's order.

Genes (10): ACSS1, FBP1, FBP2, GAPDH, MCEE, MMUT, PCCA, PCK1, PCK2, SUCLG2
Column: main.nxml--Gene
Caption: used for RT-qPCR were designed using NCBI Primer-BLAST (https://www.ncbi.nlm.nih.gov/tools/primer-blast) and listed in Table 2, **Table 3**  Primer sequences for RT-qPCR of humanACSS1PCCAMCEEMMUTSUCLG2FBP1FBP2PCK1PCK2GAPDH

Paper: PMC9516411
